Paper: PMC7000220
Gene lists read by software from the paper's tables and supplementary files (Rummagene). Names were converted to human gene symbols, whatever the organism studied; row order is not kept.

Column: elife-50163-fig3-data1.xlsx-genes_SOM_xls-gene_symbol
Caption: modules of co-expressed genes using self-organizing maps (SOMs), resulting in 14 modules (Figure 3c, **Figure 3—source data 1**)  List of genes that are differentially upregulated in the respective modules identified in the pseudo timeline analysis (related to Figure 3c)
Genes (315): COX6B2, RPL10A, CEBPD, KIF2A, JUND, CD63, TUBA1B, ATRX, TSPO, ACTA2, CYC1, MUSTN1, EEF1G, CCN1, ROMO1, CRIP2, TRDN, DGCR2, KCNJ14, LETM1, CCNG2, ATP5MC1, VDAC3, DENND4A, TAGLN, RPL18A, PRX, DDIT3, MT-ND4, RPL15, PRKG1, DBI, NPPB, PODXL, GYS1, RPL4, LEPR, RAB44, NDUFS1, DDX21, CASQ2, PGAM2, MYL3, DUSP5, GAPDHS, DDX5, ATP5F1C, BTG2, SERINC1, SLC25A22, EIF2S3, ATP5F1D, MDH2, SCFD1, STAU2, SDC4, RPS9, CHKB, TMSB4X, RSL24D1, ATP5MK, RPL23, AK1, COX6B1, IDH2, RPLP0, MYLK2, COX6C, HSPB1, MT-ND3, ABCF1, CA6, UBE2E3, CCNG1, PABPC4, PLN, RPSA, MYBPC3, TAGLN2, UQCRFS1, COX6A1, CFL1, ADPRHL1, JUN, FKBP5, ZFAND6, BTG1, VDAC2, IFT25, FHL1, NDUFV1, MT-ATP8, RALGAPA2, RPS15A, ATP5MG, MT-ND4L, CKB, RPL13A, ARHGDIA, RPS12, BCL2L10, COX7A1, SELENOW, GFRA3, NPPA, NDUFB8, NACA, RPS11, RPS29, PDHB, EIF2S2, MYH10, MIDN, RHOV, ATP5PF, RPL22, MT-ATP6, RPS15, NR4A1, USP13, RPL11, RPL31, ANGPT4, EIF3C, FOXO3B, CCNI, HSPB8, PHLDA2, UQCRC1, ENO3, NDUFA8, MT-ND2, SLC16A3, MT-CO1, GAPDH, RPL18, SPRY4, CNOT6L, DUSP6, MALRD1, ATP5F1B, RPL41, RPS17, ARL6IP1, MB, RPS23, SPOCK3, EIF5A, VWF, RPS20, PLXDC2, ATP5PO, RPS7, GAMT, ATP5PB, FABP3, MT-ND5, ALAS1, RPS19, ENAH, CRIP1, ATP5F1A, HK1, CSDE1, RPL9, NDUFS7, RPS26, RPL32, IRS1, SERPINE1, MT-ND1, SLC25A5, EEF1B2, RPS14, SBK3, CLSTN1, CYB5R3, CHAC1, NMRK2, PCBP4, RPL8, SPTB, DHRS1, FOSB, ACADM, ST8SIA6, HSD11B2, CLIC2, RPS16, CAST, MYL7, SYNM, RPS2, AHNAK, PSAP, TPT1, RPL39, RPL38, CCT6A, UQCRQ, BAG3, FAM13A, CDH2, POPDC1, HSP90AB1, CACNA1G, RPS10, APLP2, RPS24, EIF1B, NDUFA3, SGK1, KTN1, MT-CO3, B2M, SLC20A2, NDUFB10, NDUFB4, RPS6, RPS25, NDUFA12, NDUFB7, RPS13, NEXN, CCDC124, ADSL, MT-ND6, CLIC4, ACO2, SLC19A2, CDH13, HSPA8, BTF3, RPL35, RPL30, PGK1, RPL19, NOVA1, ACADVL, EHBP1, MYOM2, RPL6, SDCBP2, COQ10B, COX4I1, RPL21, CTNNB1, ATF3, RPL36A, RPLP1, LPIN1, RPS27A, RAB2A, NDUFA1, GMPR, DLST, H1-0, PPP1R15A, UQCRH, RPS28, CDC42SE1, SFRP5, TUBB4B, KRT8, RPL7, RPS3A, NT5C3A, RPS5, RPL27, NRAP, RPL37, ECE1, COX6A2, XIRP1, HIGD1A, TXN, RPL34, RPS21, REM1, TCAP, RRAD, MT-CO2, UBA52, CPT1B, EGR1, RPL23A, RPL35A, MPC2, RPL28, RPL12, RACK1, UGCG, CACNA1C, P4HA2, ATP13A1, SMPX, COXFA4, NR4A3, PALM2AKAP2, PNRC2, ATP5F1E, RPL17, MT-CYB, PTP4A3, MFF, TRMT10C, CSPG4, GPATCH3, IPO7, SDHC, HSPB6, SCN3B, BSG, RPS4X, CD164
